Paper: PMC8069782
Source: Rummagene, which extracts columns of genes from supplementary tables. Genes are given as human symbols even where the study used another organism, and not in the table's order.

Column: cells-10-00890.nxml--Marker
Caption: study these cells, but each comes with its own set of drawbacks and reservations (**Table 1**)  Summary of proteins discussed in this article and the selected cell types which express themCD163CD11bVimentinNG2CD206CD68CD13CD31GGTPNetrin-1PDGFRBSMADesminCD146NestinTbx18MYH11Neuro Trace 500/525DLK1RGS5KIR6.1CD274
Genes (14): ANPEP, CD163, CD274, CD68, CSPG4, DLK1, KCNJ8, MCAM, MRC1, MYH11, PDGFRB, PECAM1, RGS5, SMN1
